Paper: PMC7931144
Gene lists read by software from the paper's tables and supplementary files (Rummagene). Names were converted to human gene symbols, whatever the organism studied; row order is not kept.

Column: v1.xml-Table_1-Unnamed_0; v1.xml-Table_2-Unnamed_0
Genes (14): CYP2A6, CYP2E1, CYP2D6, CYP3A5, CYP3A4, CYP2C19, CYP1A1, CYP1A2, CYP2C8, CYP1B1, CYP2B6, CYP2C18, CYP3A7, CYP2C9
